Source: Rummagene, which extracts columns of genes from supplementary tables. Genes are given as human symbols even where the study used another organism, and not in the table's order.

Genes (8): ACTB, EGFR, EPCAM, ERBB2, KRT18, KRT19, KRT20, PTPRC
Column: 10616_2015_9866_MOESM1_ESM.xls-List1-Gene_Symbol
Caption: Supplementary material 1 (XLS 24 kb)

Paper: PMC4960158
